Paper: PMC9646550
Source: Rummagene, which extracts columns of genes from supplementary tables. Genes are given as human symbols even where the study used another organism, and not in the table's order.

Column: 277_2022_5001_MOESM1_ESM.docx-0-Gene_mutation
Caption: Supplementary file1 (DOCX 308 KB)
Genes (5): ASXL1, CALR, MPL, SRSF2, U2AF1

Column: 277_2022_5001_MOESM2_ESM.docx-0-Gene
Caption: Supplementary file2 (DOCX 1.34 MB)
Genes (6): ASXL1, CALR, JAK2, MPL, SRSF2, U2AF1
